Paper: PMC2096739
Source: Rummagene, which extracts columns of genes from supplementary tables. Genes are given as human symbols even where the study used another organism, and not in the table's order.

Column: ijbsv03p0486.nxml--Symbol
Caption: design primers that covered two neighboring exons. Primer sequences are provided in the Table **1**  Primers used in the qRT-PCR for verification of COBRA1/BRCA1-regulated genesS100PTIMP1MAP3K12GABBR1APODSPINK5ID1NBL1
Genes (8): APOD GABBR1 ID1 MAP3K12 NBL1 S100P SPINK5 TIMP1
